Paper: PMC10245570 (part 1 of 5)
Source: Rummagene, which extracts columns of genes from supplementary tables. Genes are given as human symbols even where the study used another organism, and not in the table's order.

Column: media-2.xlsx-MetaAnalysis-Gene_Name
Caption: and thus was comprised of proteins with a t-test statistic of >2.78 (Figure 2A, **Supplementary Table 2**)
Genes (858): YBX3, YWHAB, EIF3A, QKI, TSLIG3B, KRT84, DDX19A, NAP1L4, PDCD11, CLUH, PAK4, EIF4E, SMARCC1, TADA2B, KPNA3, NME2, TRIM71, PC, DNMT1, STAU1, RPS2, NCCRP1, RPS4X, APOBEC3F, MRPS18A, SRP72, MRPL43, DUSP3, MSI1, PTBP1, CPEB4, TOPBP1, PPIA, TANGO6, RPUSD3, HINT2, SARDH, ADAR, RPL21, EIF4G1, RPL11, H2BC9, KRT16, DHX9, RPL5, PMM2, GFPT1, GADD45GIP1, DNAJB1, MRPL2, ACTG1, ATP1A1, STAU2, ABCF1, NOB1, RPL14, POLDIP3, ATXN2, RPL15, MBNL2, EBP, IPO5, HNRNPUL2, BLMH, CTNND1, SPECC1L, AFAP1L1, HNRNPH2, SHMT1, COL1A1, ALDOA, ALOX15B, HNRNPL, USO1, RDX, ACTN4, SRSF1, CTTN, RPS20, NFXL1, GART, LIMS1, DCTN3, HDGF, PGD, PDAP1, SND1, CLIC1, HINT1, TES, THRAP3, HNRNPUL1, TUBB4B, JUP, EIF3F, LARP4B, VBP1, DDX1, BZW1, HNRNPM, MRPS7, DCXR, KRT40, ZC3H15, RAN, SRP14, LSM12, RPS19, EXOSC3, CAPRIN1, RPS3, SH3GL1, CSTF3, KIF7, H3-7, WDR43, NUMB, IFT25, PABPN1, DNAJA2, TUBB3, CAPZA1, EZR, RPS23, SF1, DDX6, SNRPA, SELENBP1, FEN1, PNMA3, TOP3B, NAPA, SPATS2L, PTPN1, LASP1, EIF5A, HNRNPR, MRPL22, A1CF, OASL, STRN3, NAP1L1, CAPG, HNRNPH1, EIF3H, CHERP, DHX29, BUB3, LRRC59, COPB1, CNOT3, MAPRE1, PRPF19, AHCY, SHFL, IGF2BP2, SSBP1, CPQ, DDX5, RPL29, MRPL28, TUBB, AKR1C3, TUFM, DSC1, CSDE1, RPL3, PFN1, VPS35, PSMB5, DNAJC7, UBAP2L, H2BC3, LSG1, UBAP2, SNRPD3, RNH1, S100A10, MATR3, RTRAF, RAB6D, CSNK2A1, CAST, RPL27A, MPHOSPH10, ZFR, METAP1, SMS, MRPL44, ZNF638, EDC3, RACK1, NHERF1, FABP1, ENO1, MOCOS, BPIFA2, MYH9, VPS4B, HSPA4, GCN1, LRRC47, YTHDF2, FLNB, ADSL, ZCCHC3, HSPA9, ARAP1, PPP1CA, RPL26, TLN1, SNRPD2, RO60, ADGRG4, RPL30, CRMP1, PATL1, MSI2, TRA2B, PACSIN2, DDX39A, COASY, RPS18, TTF2, SRSF2, HNRNPD, RPS14, RPL28, VARS1, HSPA2, TXLNG, RANBP1, LIN7C, UPF1, MDH2, ESYT1, PIR, PPP1CC, ALMS1, CPS1, RPL7, IQGAP2, HSPA4L, UPF2, KIF2C, ERH, TM9SF2, RALY, EIF3E, PURB, PFDN5, NONO, SAFB, ARIH1, HMGB1, RPL27, EML4, KRT27, CAND1, ATP2A3, ATP5F1B, SPTBN1, TOMM34, DHX36, OLA1, TNPO1, PDCD6IP, RPS6KA3, ILF2, SNRNP70, GPI, RPS27L, FAM120C, SERPINB4, NEDD4, CCT2, PABPC4, THOC6, RAB2A, ACOT1, NFX1, HNRNPAB, DDRGK1, CLTC, BRIX1, PLGRKT, TIA1, EIF4H, FAM120A, NCAPD2, HNRNPK, FAF2, CFAP99, MRPL37, MRM2, EIF3G, PRMT1, CNOT1, U2SURP, PDLIM5, HNRNPA0, SRC, ZC3HAV1, EDC4, PRSS3, RPS6, HSPA8, RUVBL1, CNN3, NTPCR, MRPL23, ABCE1, ZNF326, MYH10, RPS9, MTREX, CCDC47, EIF3C, SURF4, YBX1, KHSRP, SRRT, RPS12, ARF4, CHTOP, FNDC3B, STAT1, RBMS1, HNRNPU, KTN1, HNRNPA3, CDV3, EEF1G, RRBP1, ACTB, G6PC3, POLR2H, CBR1, RBM14, MRPL20, SERPINB2, TSLIG3A, TAF15, ACOT2, MCRIP1, ACLY, ZC3H7B, EIF2S1, YTHDF3, DDX21, SRI, EWSR1, INPP1, RPL23, RPS10, CELF1, IPO4, PRDX6, EEA1, TBL2, HNRNPA1L2, G3BP1, SYNE1, FUBP3, LARP1, FMR1, MARF1, SRRM2, CCT8, EDF1, USP9X, RAB5C, LAP3, PUS1, LARP4, DCD, CIRBP, SNRPN, SAFB2, AP3B1, GK, RPL8, PGK1, MADD, MYH14, LSM2, RPL34, ACAT2, LDHB, HSPA5, COPB2, EIF2S3, ALDH1A1, RPL4, DSG1, AGFG2, SYNE2, EIF3J, SLIRP, SCFD1, RBPMS, MRPL15, DAD1, VIM, ATP13A1, KPNB1, OSBPL8, ADH5, CORO1B, DCP2, KRT81, CCS, AK3, GIGYF2, TBCB, ARF5, EIF1AX, GAPVD1, LMNA, PEBP1, UBE2L3, ACAA2, GSPT1, DDX3Y, CORO7, CNBP, TRANK1, PYGB, UBR4, CSTF2, SEPTIN2, RBM4B, ELAVL1, PMPCB, RPL18A, RAB7A, NPC1, FDFT1, GSR, DAZAP1, FLNA, G3BP2, NIPSNAP1, YWHAQ, GNL1, SFPQ, MTDH, RPL32, AHNAK, RAB6B, RPL13, SNX5, FUBP1, PA2G4, PRRC2A, KHDRBS1, CACYBP, HSP90AA1, VCL, GDI2, RSL1D1, WARS1, LIN28B, CCAR2, KIF5B, HDLBP, FXR1, STIP1, IGF2BP1, FAU, VAT1, DUSP14, RPL19, AGO2, GRSF1, CKAP4, CKAP5, CRKL, VIL1, PPIL3, DKC1, EIF3B, LARP1B, HNRNPC, EEF1D, DMD, HSPD1, RPL31, RBM3, PPP1CB, SEMG1, PURA, SPATS2, CDHR3, DHX30, KRT25, EIF3L, PSPC1, RPS15, IDH1, RPS17, LSM14A, PRDX3, PLCG1, RPS26, MRPL4, RPL7A, RTCB, TBCA, MRPL27, RBMS2, XPO1, RPL12, STK25, HNRNPA2B1, MAST4, SKIC2, L3MBTL3, MKRN2, ADISSP, EPS8L2, H3C1, EIF4G3, SHMT2, MOV10, MARS2, AP3M1, PAFAH1B2, RPS8, RAB1B, YTHDC2, IDH2, EPRS1, KIF1C, TUBB2B, RPS27A, GGCT, NEK9, CNDP2, EIF4B, NHLRC2, EIF4A2, CSTA, PTBP3, DDX17, RPS11, ABCF2, ETFA, GEMIN4, UBXN1, TKT, TRAF2, RPL35, RPS16, KRT71, NME8, TRA2A, EIF4A3, MTHFSD, VPS36, HNRNPH3, RPL24, FKBP3, ANXA5, MRPS5, FARSB, RBMXL2, PRDX1, EIF2S2, PUM1, RAB6A, HNMT, RPS24, TMEM33, ANXA4, ANXA1, PARP12, PUM2, PEG10, GLOD4, FUS, TPI1, APEX1, TPT1, DDX60, H4C1, SMG8, PELO, CFL1, CEP170, ACIN1, SPTAN1, H3C15, EIF4A1, RPLP2, PYCR1, SH3RF3, DNAJA1, GMFB, RBM47, EIF3M, HBS1L, ATP12A, SARNP, CALM1, UBE2O, EIF3I, PMVK, ANXA8L1, MAP4, WNT1, PCBP3, LRRFIP1, RPL17, MBNL1, NUFIP2, LRRC15, EEF1A2, BKGD, ALYREF, SRP68, RPSA, PUF60, RBM4, PSAT1, BZW2, CEP162, EIF2AK2, UBC, ACP7, HSPE1, EIF1AY, ANKHD1, TIAL1, UGDH, CNOT2, ALDH18A1, CRIP2, EIF3D, ATIC, ILF3, LSM5, TGM1, ACSL3, BOLA2, MAT2A, CPSF7, PCBP2, TRIM25, SRSF9, ACTC1, TARDBP, BTF3, TUBB6, DDX39B, SERBP1, DDX3X, HAT1, DCP1A, DCTN2, RPS7, WNK1, SERPINB12, AGL, KIF21A, DHCR24, NUCLEOLIN, SRSF7, MACF1, MTHFD1, DDX20, SMC2, USP10, PPP6C, AIMP1, XRCC6, RPL6, CASK, FADS2, PRKDC, MYBBP1A, SEPTIN10, CCT3, C1QBP, SEMG2, PPP1R3A, SNX9, PIP, TRIM28, LRPPRC, NUDC, ETF1, SEPTIN7, ABCF3, EIF2A, ARAF, FASN, NUP133, WDR12, YWHAG, HELZ2, RBM12B, HMGN2, CTSD, CS, PRMT3, S100A9, ARHGAP5, MRPL16, ACO2, MYL6, CARHSP1, COPA, DHX57, COL3A1, NPM1, GAPDH, DYNC1LI1, FTSJ3, RPL23A, RNF31, SEC14L1, ST13, RBM38, PARK7, GSPT2, TRIM56, SUGP2, DYNC1H1, SERPINA12, WDR77, ANXA2, U2AF2, KLC2, HNRNPDL, DIP2B, PCK2, OSBPL9, CCT4, MEX3A, LSM1, PABPC1, EIF4ENIF1, SACK1H, PRRC2C, ZC3H7A, UPF3B, RBMX, GEMIN5, PPA1, CDK1, OPRPN, CNN2, USP24, HMGCS1, NEDD4L, MMS19, SYNCRIP, UBA1, SRSF10, TUBB2A, PSMD5, GTPBP4, NIN, DHCR7, AGO1, ATXN2L, U2AF1, PARP1, CKB, TAGLN2, MRPL11, GIGYF1, ASCC3, BICC1, MRPL13, PKM, SMG7, PCBP1, GSTP1, DSG4, RAB10, ZNFX1, MAP1S, FLNC, PRSS1, FBL, RRP12, HSP90AB1, YWHAZ, PTBP2, POLDIP2, CDC37, RANGAP1, AKAP1, MAPK1, EEF1A1, ACTR2, HNRNPF, RPS27, EEF2, RAC2, PDLIM1, CAPZB, SQSTM1, CAMK2D, GC, PFDN1, RPL22, IGF2BP3, PTK2, PYCR2, LDHC, RPS3A, SRSF3, PTPN11, RPS13, LYZ, TJP2, EIF4G2, WDR1, SRSF6, PDLIM7, ACSL4, NCOA5, HNRNPA1, ATXN10, EIF3K, XRCC5, RPL22L1, FXR2, RPS5, SSB, HNRNPCL2, CRB1, STRAP, EEF1B2, TUBA1C, PRRC2B, HSPB1, KPNA2, GALNT1, EIF5, STOM, SF3B2, ITGB7, PGK2, PTDSS1, ALDH2, SRSF5, MYEF2, GLG1, AIMP2, BCLAF1, GIPC1, NUDT21, COPG2, CYP51A1

Column: media-2.xlsx-gRNA_vs_Scr_8H-Gene
Caption: and thus was comprised of proteins with a t-test statistic of >2.78 (Figure 2A, **Supplementary Table 2**)
Genes (1952): ALKBH8, P4HB, PNN, TPRG1, FLII, RPL27A, COX4I1, ACAT1, HMGCS1, EI24, ATP5ME, LRRC47, SEPTIN2, GFM1, HNRNPDL, FEN1, AGL, ACAA1, HNRNPU, RAB3GAP1, TMEM33, MYH4, KRT14, LRRFIP2, LORICRIN, LGALSL, FKBP4, CNN2, KRT1, PPP1CB, PHGDH, PRPF3, RPLP1, DDX17, EVPL, SCFD1, MAT2A, CSTA, SSRP1, MRPL40, ANXA7, CCT6A, BZW2, RPL11, AKAP1, SRSF2, CDK1, RAB8A, CTSA, RUVBL2, DKC1, DHCR24, CTSB, PYCR2, FASTKD4, ANXA5, TMPPE, ALYREF, TWNK, ANP32E, KRT3, RPL7, HSD17B12, TMX2, MCM4, RCN2, KNG1, CAPZA2, ELP1, CEPT1, FGA, TACC3, HNRNPH3, AP1M1, GRSF1, GNB2, CACYBP, ACSL3, SEC16A, GPD2, CAT, UBE2M, XRN2, ZC3H18, USP10, KRT33B, MADD, DECR1, STAU2, HSPA9, PURB, EGFR, ZC3H7B, SF3B1, GGCT, DCP1A, DNAJB11, TST, PSAPL1, PLIN2, SEC11A, SMN1, DPP3, VPS26A, SERPINB4, MGST2, DTYMK, CRMP1, TWF1, KRT75, ENO1, HACD2, NCAPH, FLG2, AIMP1, FGG, AIFM1, EEF1G, YARS1, SEC14L1, SCGB1D2, C1QBP, MSI2, CLINT1, PSMB5, UBR4, RAN, ACOT9, LARP1, EXOC8, DNAJA1, BCLAF1, SUGP2, NCEH1, HARS1, PELO, CCT5, RCC2, HINT1, CTTN, MGST1, EIF3L, IDE, SEC13, DHX57, PSMD1, TTF2, ATP1B3, TJP1, DMKN, CORO1A, RAB14, APOD, DDX18, MUC5B, CPNE1, FIP1L1, ALB, MARF1, RPL32, MBNL1, SPCS2, OSBPL8, MTREX, SMC2, MAP1B, CBR1, PRKDC, NDUFS1, RPS27A, HP, DOCK7, PRPS1, DCP1B, TPM4, FARSB, MATR3, ACAA2, ATP5F1A, BCAS2, GOLGA4, FUBP3, BRIX1, PLA2G4E, ACADM, CORO1B, ACSL4, SPATS2L, HSPA5, BLOC1S2, TFCP2, TM9SF1, VPS36, S100A10, SEC24D, SUPV3L1, PTPN1, RPL3, FH, KRT36, POLDIP3, MARS1, HDAC6, UBE2O, ALDH1A3, H3C1, MSMO1, KHDRBS1, NIPSNAP1, SGCE, CTNNB1, PNP, RAB7A, LACRT, RDH12, EIF3C, IPO4, LNPK, PURA, MYL11, CST3, LMNB1, CCDC86, YLPM1, LSG1, KRT25, MT-ATP6, PSMB4, HNRNPM, DYNC1LI1, DNAJA2, DYNLL1, IGLL5, RPL19, KLHDC8A, PATL1, RBM3, LRCH3, DDX20, FABP5, CCT4, HMOX1, SEMG1, ALOX15B, PPA1, SNRNP40, PPP1CA, ZC3HAV1L, PHB2, A2ML1, RABGAP1L, KRT80, EEA1, CLUH, PRKACA, EHD1, DDOST, MT-ND1, PTPN11, CNN3, RNH1, HNRNPAB, TUBB4B, SMG6, RUVBL1, TCHH, UQCR10, TDRD15, TLN2, DHCR7, TXLNA, TMEM109, OPRPN, ARPC4, CRISP3, SRSF3, PRP4K, PCCB, EBNA1BP2, HTT, HDAC2, KPNA2, PGAM1, DSC3, PAWR, ATXN2L, CAST, ELOF1, ZNF207, STIP1, RPS25, LY6G6C, PAFAH1B1, EEF1E1, SPTBN2, DYNC1I2, ACP7, MMS19, RANBP1, GTF2I, ERP29, TRIP10, PRDX4, HMGA1, NDRG2, CTPS1, DDX5, SPTBN1, RDH11, UBE2K, TUBB, EMG1, RPL9, ABCE1, JAGN1, PCK2, RAB8B, CPSF6, SKIC2, EXOSC10, U2AF2, MT-ND4, DYNLT1, EIF4G3, CIP2A, GOLT1B, EIF3D, TMEM147, CAGE1, SSR1, PYGL, FADS1, SGIP1, EIF2S2, THOC2, GORASP2, SACM1L, NUP133, EIF4G2, AK2, DERL2, FADS2, LARP4, DUSP9, GMFB, KIF7, KRT81, MKRN2, HNRNPUL1, RHOA, ARHGAP5, PLBD1, API5, CSDE1, DLD, CANX, SF3B4, MAL2, RAB32, UFL1, SERPINA3, SMU1, PNMA3, CMAS, MOGS, CERS2, ATXN2, RPL17, SLC75A1, SCAMP3, KIF21A, ARG1, MCM7, IGF2BP3, SNRNP70, RPL4, ATP12A, CLIP1, ELANE, RBMXL2, ACTA1, ACAT2, APEH, KRT15, KRT5, STT3A, YIF1B, VKORC1, RTRAF, FBL, LARS1, PSAP, SASS6, SLC37A4, GAPDH, ACTN4, VDAC1, EPB41L2, RPS3, ATP5F1B, AGO1, OAS3, SNTB1, ABHD10, GDI2, PTDSS1, CLTC, SHTN1, M6PR, PLAA, PNPT1, PRPF40A, CDC5L, AIMP2, DYNLRB1, PICALM, PREB, NUDT21, CALB1, POF1B, TCOF1, PRSS1, DMRT1, TUBAL3, DCTN3, FDPS, ATP5MG, AHSG, BOLA3, TM9SF4, DSC1, DHX15, CRABP2, HSD17B4, AP3B1, SAFB, FKBP1A, VCP, ZNF638, ASAH1, KTN1, POLDIP2, SPCS3, C8orf33, PPIB, IARS2, FLNA, SOD2, CHORDC1, CREG1, NUDC, KRT6B, POM121L2, LONP1, PIR, KRT16, CIAPIN1, CTNNBL1, H1-4, CAMK2D, HSPH1, RBM47, CALR, PKP2, RPN2, SCCPDH, CST1, ALDH3A2, UBE2L3, CRYAB, EIF3K, TMEM43, PSMC5, CTNND1, HNRNPC, SMR3B, ZW10, RPS21, GARS1, BUB3, ATP1B1, SRSF5, PCNA, CNOT2, RAC1, MYO1B, PIGR, MT-ND5, ATP6V1E1, ARPC2, SPECC1L, KHSRP, NSFL1C, SERPINH1, ASPH, GLG1, CDA, ATIC, SERPINB7, DDX47, EDF1, THRAP3, CRB1, KDM2A, IDH2, SMARCC2, SLC16A1, FLNB, PSMA1, ETFB, SEMG2, COX5A, HACD3, PPP1R12A, STT3B, CRYZ, LSM14A, KRT86, MCCC1, ANXA1, FLNC, RPS8, SPATS2, PSMG1, CDK2, PSMD2, RPS5, CALB2, TSFM, H1-0, CSTB, GMPS, PDIA4, TOP3B, XRCC6, TAF15, ANXA11, PKN2, CSPP1, KRT34, CTNNA1, KRT18, AAAS, TMED4, RO60, EIF2S3, EIF6, SSB, ALDOA, ADSL, HSPA4, UPF3B, SH3RF3, ATP6V0A1, TMED10, UCHL1, ATAD3A, QARS1, PSMA3, LUC7L, SERBP1, ADIPOQ, H4C1, RPL7A, PLD3, LMO7, CARM1, KRT10, TMOD3, COPE, COASY, ELMOD2, ETF1, PSMA6, IGF2R, ACTG1, AMPD2, NAT10, ACP3, LAMP1, VPS16, PSMD8, CORO1C, GLUD1, HNRNPK, YWHAQ, RBM8A, RPS2, WDR1, GK, NCOA5, MCCC2, COPB2, EML4, GEMIN4, PAK2, LIN28B, ELP3, NME1, BCAP31, SLC35E1, TFAM, DDX42, NOLC1, KRT77, NUP93, NDUFB5, ATP1A1, NPLOC4, ARPC5, YWHAH, KRT4, CAPN1, CYB561D2, FTSJ3, UQCRC2, STAU1, DTX3L, ATP5F1C, PYCR1, SUMO2, CALML3, LDHC, ACSS3, COPA, CST5, CKAP4, EIF2A, PDLIM7, DEGS1, YBX1, MYH1, SNU13, SRP9, RHBDD2, KEAP1, ACOT7, PC, KRT27, SPRR2A, STOML2, MIA3, FAF2, CALML5, NDUFS3, ARPC1B, CARHSP1, RSL1D1, IPO5, RPS7, RRBP1, DSP, PSPC1, COL1A1, STRN3, TTC34, MTTP, KRT8, KRT38, TANGO6, ACTN1, PSMC6, MPDU1, GART, EIF5, DNM2, KRT13, BZW1, PLOD1, RSU1, CKAP5, NDUFA13, ERAP1, AP1B1, SLC25A13, NCAPD2, TOP3A, RPN1, TARDBP, TOLLIP, G3BP2, SCYL1, NAPG, PTBP1, ALDH9A1, EIF1AX, IARS1, DDX46, BPNT1, ECHS1, LSM14B, OSBPL11, ECPAS, NQO1, IMPDH2, SLC7A5, NUP35, MDH2, ANXA4, SFPQ, TGM5, COPZ1, SELENBP1, RBM39, DHX36, TMEM165, PRKRA, PARP1, RPS24, SRRM1, S100P, GTPBP1, AP2B1, PSMF1, NUP210, SNW1, ATP6V1B2, AZGP1, RPL30, EXOSC9, NUP155, PRDX5, KLK7, CAD, AFAP1L1, EIF3F, CSTF2, RPS18, PALLD, GOT2, LSM1, SYNCRIP, MAPK1, RPL27, PLCG1, PSMD10, ARHGAP35, CCS, TMEM205, TBCB, KRT6C, ROCK1, TXNDC17, SUGT1, CALCOCO2, LRRC40, ADSS2, TMEM214, CAMSAP3, MYH6, MAPRE1, AGMAT, ADAR, SUPT16H, SPTAN1, STOM, PCMT1, LCN2, DERL1, ECI1, GM2A, KRT83, DHRS7, CKB, CEP131, RBM4, CPNE9, SSBP1, ACTR3, CLU, HSP90AB1, PDAP1, ALOX12B, SQSTM1, RPS15A, ATP2B1, HGS, SARNP, RBM26, HLA-DRA, LETM1, S100A16, H1-3, NAPA, KPNB1, USP5, AP3M1, PKP1, EIF3H, RPS9, PSMB7, CAPZB, SRSF9, FLG, SF3B2, VIL1, AGFG2, PA2G4, SERPINB2, MCM2, VPS13C, HSPA8, RPL29, RC3H2, DDX21, PEBP1, BTF3, YIPF5, VIRMA, MYDGF, MLEC, SOAT1, CIT, C3, PON2, ME1, HNRNPA1L2, WDR77, PRDX3, IPO7, EEF1D, LRPPRC, FUS, RPL12, SRPRA, TXN2, EIF4A2, PSMA5, MYO6, SRSF4, LARP4B, GAPVD1, KIF13B, PKM, ISOC1, AHNAK, ACTN3, NUFIP2, SNRPA1, AK1, SERPINB3, SERPINA12, TOMM34, DUSP14, DEK, PMPCB, EZR, EIF4H, NME2, TBCA, SMC1A, GDI1, SYPL1, FASTKD2, TALDO1, FDFT1, ARG2, OXSR1, SMG7, PQBP1, EDC3, KRT7, KRT72, RPS11, UBAP2, SKIC8, RPL13A, SNX2, TUBB2A, CYC1, RAB3B, SPRR2F, YIF1A, HMGA2, NDUFV2, SEC24A, IL36RN, PHOX2B, ALOXE3, COG3, IDI1, FKBP8, MRPL16, PCCA, ESYT1, RNASE7, DRG1, FNDC3A, ARIH1, FXR2, NOP56, CELF1, YWHAG, NDUFA8, ATP2A2, STS, LDHA, KNTC1, MYH14, TAX1BP1, GSDMA, NDUFA11, PSMC3, PTK2, MACF1, CCAR2, PTPRA, CKMT1A, NAMPT, AHSA1, CNOT1, COX7A2, CEP170, ADGRG4, LGALS3BP, PPP2R1A, SLC67A1, APOBEC3F, VKORC1L1, NPM1, MYH10, S100A14, ALDH1A1, DHX16, SRSF1, EPPK1, SCGB2A1, EPS15L1, ATP6V0D1, GRHPR, CLASP2, HAL, MACROH2A1, COPG1, SF3A1, HNRNPD, PPFIA1, YWHAB, ATL3, STEAP4, ACIN1, NUTF2, CST6, USO1, NEU2, SERPINB12, ECH1, NFKB1, GSPT2, H1-10, PMPCA, RAD50, PMVK, DIAPH1, RNPS1, SNRPE, SMS, SF1, CHMP4B, PIGU, PTCD3, DIS3, RPL37A, HDLBP, SPRR1B, MAP4, PUF60, TM9SF3, MSI1, AP3D1, TPT1, UACA, PLS3, UBE2V1, SUCLG1, EIF3E, VARS1, ARHGAP1, MAOB, SEC31A, PDCD6IP, NIN, DNAJC7, PSMB2, FNDC3B, PPFIA4, PTGR1, SFN, PFDN1, SDR9C7, POTEE, NPR2, KRT79, RBM12, PRRC2B, FASN, MTHFD1, SRP14, DHX30, TPP2, TREX2, PPIG, HNRNPH2, HNRNPA2B1, RPL18, PPP1CC, DBN1, ADH5, DCXR, TBK1, RPS20, HEXB, RPL36AL, ZC3HAV1, KRT39, PSMD11, KPRP, MAP3K20, SEPTIN10, GLB1, HELZ2, SYMPK, RACK1, RANBP2, GLO1, ASCC3, EVX2, SRI, CAND1, TMPO, UQCRC1, CCNK, PGK1, JCHAIN, NEDD8, SSR4, ATP13A3, ANXA2, LMAN1, PZP, TRIM26, ARCN1, IDH3A, KRT78, SNRNP200, DCD, NAP1L1, RPL13, TJP2, SNRPD2, TOPBP1, PDCD10, UGDH, HSPB1, G6PC3, DBI, ALDH2, HM13, DNMT1, NUP160, ACACA, GOT1, LGALS3, ELOVL1, LSM6, APOA1, FUBP1, ACADSB, KRT71, LASP1, ZYX, FKBP3, DAZAP1, APOB, LSM2, AKR1C3, CAPN7, JUP, PDIA6, ERC1, GALK1, PSMD14, RAB13, TRA2A, EIF2B4, ERLIN2, WNK1, NOL11, PPIL3, CAP1, H2BC18, EFTUD2, HELZ, GPI, RASAL3, ZCCHC3, BRPF1, VDAC3, WNT1, ALDH18A1, TCERG1, VTN, LMNA, EIF3M, TRIP4, NNT, TRA2B, DCTN1, USP14, EPRS1, SLTM, ARHGEF40, KRT23, SLC35B2, ST13, MAP1S, DNAJB1, SUB1, STMN1, VDAC2, PABPC4, BSG, CCDC158, EIF2S1, RPL5, CP, PTBP3, COX5B, AARS1, PDCD11, NUBPL, HNRNPUL2, CSE1L, SNX9, CAP2, PCBP1, ACADVL, RPS19, HSP90AA1, SEC23A, RAB10, CDSN, TUFM, KRT2, CCT8, HSD17B11, PABPN1, EIF4E, B2M, PIP, RPS14, KRT82, RPS16, SHMT2, BPIFB2, TRIM25, FOCAD, DMBT1, SMG5, GSPT1, GBA1, CDC42, CFL1, DPYSL2, COL6A3, PDCD5, SMG1, UTRN, GFPT1, HADHA, LDHB, TOP2A, SF3A2, OSBPL9, CSK, MAST4, PARK7, HPX, CYP51A1, SESN2, OLA1, GBE1, ELOVL5, SMARCE1, TGM1, RAB25, GBF1, CIRBP, PCM1, NOP2, NADK2, NRAP, GSTP1, TNPO1, YWHAE, DCTN2, RPA1, CAPRIN1, FCGBP, UNC45A, TNPO3, NLE1, KRT74, ERO1A, QKI, SEH1L, URB1, RALY, METAP1, NCBP1, MPST, HRNR, SSR3, ATP6V1A, RPL15, IQGAP2, LTA4H, LSM4, HBB, PHLDB2, NIT2, GRPEL1, GLRX3, YTHDF2, STAT1, DCP2, HNMT, ISL1, XRN1, RBM14, NPC2, TOP1, CFAP73, SPRR2D, TRMT10C, NONO, IQGAP1, TRMT112, OAT, POR, GIPC1, HSDL2, HMGB1, GLS, AP2A1, DDB1, PLA2G4B, SNRPB2, SOD1, DDX1, KRT73, TMED2, RPS17, PRR4, CENPE, LYPLA1, SNRPC, PSMD12, ACO2, RARS1, XPO1, HCFC1, CPSF7, BPIFB1, KRT33A, CYFIP1, STRAP, CDHR3, CATSPERD, PRRC2C, RPS27, RAB5C, ATP13A1, ATP5PB, TPP1, TMEM263, PPIF, XYLB, ERP44, USP24, MTPN, SLC2A1, HINT2, ARHGDIA, EIF4G1, TIA1, UFM1, GOLGB1, A1CF, COG2, GGH, EIF3J, PITPNB, ETFA, EIF3B, PGAM4, SLC1A5, APMAP, DDX39A, PSAT1, VPS4B, LCN1, CROCC2, TRIM29, ASNS, SNRPF, ZMPSTE24, SRRM2, SARS1, CHERP, EDC4, SACK1H, SMC3, GLUL, DDX23, VASP, APEX1, PSMB3, TLN1, GYS1, CPSF3, EEF1B2, MYL6, ACTB, G3BP1, GDPD3, ENAH, LSM3, KIF1C, SLPI, EIF3A, USP9X, ILF2, DDX3X, CST4, KRTAP3-1, MYH9, PABPC1L2A, GSN, PKP3, MT-CO2, MYBBP1A, PSMD5, NACA, KARS1, AIG1, PRDX6, ABCF1, SRSF7, MYH2, CASK, OTUD4, LIMS1, AHCY, RPL10A, PPIA, PDHB, DHH, PDLIM5, ARPC1A, PRDX2, SEC24C, CSNK1A1, AHCYL1, CCNB1, VPS4A, MTAP, WTAP, YWHAZ, UBE2N, PRXL2A, CENPV, HLA-A, PSMD13, FABP1, NCKAP5L, RPL28, WDR35, SEC23B, CAPZA1, ATP5PO, HNRNPL, EIF4A1, CSRP1, RANGAP1, SAMM50, CTSD, IDH1, SUCLA2, TRAP1, COPG2, NARS1, PSMB1, RCE1, MED14, TIAL1, RPL21, RCC1, NAA25, SRPRB, DLST, ARAF, RAB21, AP1S1, BPIFA2, ACTC1, LBR, HP1BP3, EIF5B, BKGD, SURF4, PUM2, CMPK1, SERPINA9, PEG10, HUWE1, FAS, RPL22, NSDHL, MCM3, RBBP4, MTDH, TECR, KRT17, CRKL, PTPN23, DNAJA3, KRT32, SART1, RPL26, SEPTIN11, ZNFX1, CRELD2, RPL18A, HIGD1A, SEPTIN7, CORO7, PSMD6, CGN, OSTC, LAMB4, SLC16A3, CTSV, RPS13, NAP1L4, PDIA3, IMPA1, NCCRP1, TMEM167A, AHCYL2, RBBP7, TMED9, KPLCE, TDRD3, WBP11, KLC2, KRT28, RPL38, PSMD3, CYB5R3, FXR1, TPI1, PUS1, RAB27A, CNDP2, GSS, SYAP1, TUBB3, BPIFA1, SCD, HBS1L, YOD1, KPNA3, EWSR1, CPS1, CNOT12, SAFB2, TRAM1, S100A2, H1-2, CDC37, BOLA2, S100A11, PPIH, ESD, H2AC21, SRSF6, HACL2, SRSF11, TUT7, TCP1, ERGIC2, SNRPA, ROCK2, STAM2, NPEPPS, EXOSC3, H1-5, NMT1, CCT2, SCGB2A2, S100A7, RDX, POLR2H, SEC61B, ARPC3, SAP18, DHX29, TOMM40, EIF4A3, TRIM56, TMSB10, PRPF6, MPO, HMGN2, IMMT, EGLN1, MYO18A, AGO2, TXNDC5, FARSA, RPL23A, DSG1, CWC15, PFN1, RBMX, SRP68, CCT3, KRT6A, RBM12B, FERMT2, GPKOW, CNBP, CASP14, TNS3, SPINK5, RTCB, ACTN2, TXNL1, HAT1, PCBP2, KRT19, NCAPG, DNM1L, PRSS3, SELENOI, TXN, RAB18, HNRNPR, UPF1, GSR, USP39, UPF2, TM9SF2, PRPH, OTUB1, KRT9, NDC1, MAGEB2, LHFPL2, KRT24, HNRNPH1, PRPF8, DSG4, AKR1A1, CKM, PREP, KRT35, PPHLN1, RPS15, TRUB1, RPS12, VAPB, FN1, LSM5, AP1G1, RTN4, ZNF598, TTLL12, LTF, RPS28, PAICS, SCAF4, RPL36A, UBXN4, AFG3L2, BLVRA, SART3, KIF2A, DIP2B, PCYOX1, ILF3, MCM5, TYMP, KLK10, PSMC4, ECM1, KIAA1586, RPL35A, PRMT5, MIF, EPHX3, SMARCC1, SUPT5H, YARS2, PSMA7, CLIC1, TPR, AGR2, RPS10, CDH2, ARF4, TUBA1C, TES, DTD1, PHB1, ITGAV, TBL3, SF3A3, THOC6, CAPG, SF3B3, YTHDC2, SH3GL1, NPM3, DLAT, MED19, AIP, SLIRP, RPL31, ATG3, HSD17B10, CKAP2, SERPINB1, FGB, MDH1, RAB43, ACLY, KRT84, PAFAH1B2, RBM25, TUBB6, NUCLEOLIN, QPCT, ACTBL2, VPS35, SLC3A2, RPSA, PAIP1, RNF214, IL36G, RNMT, RAB3D, NUP214, PDXDC1, CDK5RAP3, DDX27, NASP, ATP2A3, EBP, CPNE3, TXNRD1, S100A9, ARL1, ANKHD1, CTSH, HSPD1, CPA4, PSMB6, SEPTIN9, AARS2, TIMM44, PIK3CG, HEPHL1, CBX3, ADD1, COL1A2, GIGYF2, PDPR, FAHD1, HNRNPF, SNX1, TNS1, ANXA3, TRIM71, SCGB1D1, TAGLN2, VTA1, RPS29, TUBB8B, ACSF2, TBL2, NCKAP1, VAT1, NOB1, PTGES3, TUBA4A, NUGGC, HBA1, TXLNG, PSMC1, YBX3, SPTLC1, HMGN1, HADHB, LYZ, MBOAT7, ACTR2, CPNE2, SLC25A3, HSPBP1, EPS8L2, VAC14, RPS3A, H1-1, GSTO1, DHX9, GDA, EIF3G, IGF2BP2, TMX1, RPS4X, ALAD, DSTN, EIF3I, PSMA4, LSM12, EIF1, LUC7L2, LAP3, MAGOH, APPL1, LCLAT1, TRIM28, AP2A2, ACTR1A, MTHFD1L, CLPX, ARFGAP2, PSMA2, PFDN2, RPL6, NUP205, TMEM106B, PABPC1, KRT31, RPL10, SBSN, RPL8, HDGF, TF, DYNC1H1, SLC25A5, PIN1, RPL35, PRKD3, EIF2AK2, SORD, MOV10, CDV3, PGM1, TMEM39A, RAB2A, DERPC, ABCD3, UBA1, DDX6, LRRC15, U2SURP, YTHDF3, KIF5B, SAR1A, GPNMB, LMAN2, PRPF19, FKBP11, COPB1, TSLIG3A, GRK2, AKAP8L, TFG, GC, KRT85, CALD1, AGT, CLTA, DAD1, HSP90B1, PARP14, KLK6, TPM3, CTSC, HNRNPA1, RPLP2, SEC61A1, STAM, ANXA6, TGM3, SLC25A11, A2M, UBQLN1, CDH16, FSCN1, SETD3, IVL, RPS26, SND1, CYCS, PARP9, PRDX1, AGMO, EEF2, LPP, CHCHD3, GANAB, SNRPD3, RPLP0, NSF, AGFG1, CSTF3, NUP107, ATXN10, PSMC2, RPS23, HSPE1, PRRC2A, LCP1, ELAVL1, NSUN2, SERPINB5, PACSIN2, RPS27L, LIN7C, SNX5, XRCC5, IFT25, PRMT1, OSBP, VWA8, LRRC59, PGD, AMY1A, LSM7, LUC7L3, CTSG, SRRT, PYGB, PPP1R3A, GCN1, SERPINA1, TMED5, FAM120A, GNB1, DARS1, CCT7, STX7, LGALS7, SRSF10, ASPRV1, SEC22B, CS, PRMT3, LPCAT3, RAB1A, HNRNPA3, CNOT9, ARAP1, GNG12, TFRC, PUM1, G6PD, GEMIN5, NUDT5, AGPS, RFT1, FMR1, FAU, RPS6KA3, HMGB2, SKIC3, RAB6A, CTPS2, APRT, TMED7, SF3B6, SEC63, TCAF1, HECTD1, NXF1, ZC3H7A, TKT, RPL24, PDHA1, EEF1A1, BLMH, U2AF1L4, RRM1, EIF4ENIF1, COPS3, COMT, PRPF38A, NHERF1, RAB1B, RPL23, NOP58, DSG2, ALDH7A1, SON, PLEC, PFKM, S100A8, PMM2, EXOC1, SRP72, DDX39B, SLC25A6, VCL, HNRNPA0, SMC4, WARS1, PRKAR1A, IST1, ACP1, RPS6, EIF4B, IMPA2, FBLL1, ARF6, KRT76, HYOU1, RPL14, SNRPB, YTHDF1, MCM6, EIF5A, AKR1C2, PLEKHA5, IGF2BP1, ERH, SNRPD1, MTCH2, ZNF326, SLC25A10, NEDD4L, CBX5, ZG16B, VAPA, NUCB2, UBAP2L, DUSP3, AFDN, PDLIM1
